Paper: PMC12835595 (part 3 of 5)
Gene lists read by software from the paper's tables and supplementary files (Rummagene). Names were converted to human gene symbols, whatever the organism studied; row order is not kept.

Column: BNEO_NEO-2025-000734-mmc5.xlsx-ST4a_Cohort_I_kmeans_mutation-Supplementary_Table_4_Mutations_and_cytogenetics_enrichment_analysis_in_patient_clusters; BNEO_NEO-2025-000734-mmc5.xlsx-ST4c_Cohort_I_HC_mutation-Unnamed_0; BNEO_NEO-2025-000734-mmc5.xlsx-ST4e_Cohort_II_kmeans_mutation-Unnamed_0
Genes (9): WT1, TET2, DNMT3A, BRAF, CEBPA, SETBP1, ASXL1, NPM1, NRAS

Column: BNEO_NEO-2025-000734-mmc6.xlsx-ST5c_Cohort_I_DMG-AASS
Genes (1947): H1-0, RNF208, PDK3, LMX1B, RAI2, FBXO41, PAPOLB, VAX1, SLC9A3, OSCP1, DPPA5, IMPACT, ACSS3, COL25A1, CBLC, LRRTM1, PRSS50, PNPLA5, ROR2, COX7A1, SCNN1B, RSPH9, UPB1, ACSF2, GPR50, CLIC6, PCDHA8, LHX5, LBX2, ST8SIA5, CARD11, CDKN2B, ZNF385D, DPM2, PRDX2, ERRFI1, DEGS2, ADAMTS16, WNT3A, GRIK3, FOXC2, GCM2, IHH, EDNRA, THRB, MYO5B, RSPH6A, EID3, HECW1, NPEPL1, TOX3, HSF5, LHCGR, CACNG6, CACNA1H, KCNIP4, ZNF541, TRAM1L1, PTGFR, PRIMA1, SACK1A, PLAC9, FHAD1, B4GALNT2, CA4, MST1R, PABPC5, TCEAL1, H2BC14, RPSA2, ERAS, SRRM4, PCDHA4, LRRC2, ISM1, PPP1R14A, SLC6A19, NEUROD2, CCDC110, PCDHGB6, L3MBTL4, PARVA, KIF6, INHBB, PDLIM3, GPRASP1, ARHGAP6, RBP1, TDRD9, KCND2, TDRD10, EFNB1, CCDC74A, LRRC4B, COL4A3, PCDHGB1, G6PD, KCNH5, TEKT4, TBPL2, FOXF2, RNF112, EREG, EPO, HORMAD2, CPNE8, DRD2, SYNM, ONECUT1, HIC1, SRPK3, ZNF208, PAX1, PIGA, GPR143, C7orf57, PNMA3, CLIP3, NPB, NEUROG1, VSTM2L, GLB1L2, DRD5, BARX1, RHOD, SHROOM1, NKAIN4, HSPA4L, MANEAL, DDIT4L, FUT9, GJB6, NUDT11, MAOB, EPS8L1, AKR7L, CAMK2N1, CCDC116, NOTUM, WNK4, ARHGAP8, KCNG3, NECAB1, MB21D2, DRC4, TMEM179, VIPR1, BMP2, ACTN3, MPP1, PDE10A, ECHDC3, ZNF860, EFS, MKX, SLC18A3, GPR39, ARHGAP4, WWC3, PCLO, FAM184B, CDK20, PTGES, NHLRC1, HDAC10, TFAP2A, VSTM2B, DLK1, ADAMTS9, NOL4, FXYD1, NKX2-5, WDR13, PSMA8, DMRT2, AJAP1, GPR62, RNF39, NAP1L3, ZNF804B, SLC25A2, PRDM14, ASCL1, EGFL6, CCNI2, TNK1, IL13RA1, PSMD10, CD79B, SLC46A2, GRIA4, C14orf132, SPOCK1, CD7, ST14, NPM2, PLCD1, HOXC6, MAPK4, GRIK2, FAM131A, LRRC8E, DUOXA1, COLEC12, IRAG1, ARC, WDR45, MGMT, DSC3, LYSMD2, BCL2L10, FGF4, TPM2, PCSK6, MAFB, RGS11, SNX9, FAM110B, PRR23C, RNF212, CES4A, PCDHGB5, FBXO27, MIER2, GAL3ST3, OTOP1, SGSH, BMP4, FOXD3, SEMA5A, POLA1, DLL3, PAX3, HSPA12A, SLC35F4, NLRP14, TMC6, IGF2BP1, NINL, AKR1E2, LIN28A, NECAB2, FRMD3, TAB3, KCNH7, CCDC160, RAPGEFL1, ATP6AP2, LPAR3, PLEKHG4, EXOC3L2, NCAN, MME, SACK1B, RASGRF2, SLC12A8, KLHL30, TMIE, PTGDS, TRPC6, FBXO39, DPF1, DNASE2, JSRP1, BHLHA9, KDELR3, PTPN5, NELL1, FZD6, PIEZO2, ERG, HOOK1, KCNK12, RTKN, SSTR4, PID1, OTOP3, PRTG, RNF207, ABHD12B, ZNF534, GATA4, GDAP1L1, CYGB, FLRT2, AFAP1L2, FAM163B, GREM1, STEAP1, ACY3, PLXNA3, ACTL9, CLDN1, DNER, CFAP92, MMD2, TCERG1L, CELF6, GLS2, VEGFB, DOCK1, PLOD2, MAPK15, ONECUT3, POU3F1, NEUROD1, TSSK3, CR1L, ZNF726, HNF1B, ARHGAP36, GAL3ST1, LAMA1, PODXL2, ATP4B, CDX1, PCDHGA12, PRDM9, GABRE, SCN3B, HTR1A, PDX1, RYR3, EDN3, ACOXL, RGS22, PCDHA5, CA3, BMPER, KCNK2, BRME1, GABRG3, HOXD11, KIF5A, ADRA2C, GPR101, CCBE1, DOK6, PALM2AKAP2, LGALS8, ENO4, PLCH2, AGAP1, PKP1, AGAP3, ZNF875, TACSTD2, HSF4, ZNF880, SYN3, RAB36, CMYA5, PHYHIP, COL9A2, KCNH3, CCDC60, MYOCD, ZNF239, RBP7, ZFP42, SYNGR3, LEP, HS3ST2, BCAP31, GRB14, NTM, GPR26, ZNF287, MYL9, CYYR1, PRKAA2, ZSCAN18, PRUNE2, PTPN3, MEOX2, KLF14, GNG13, MDGA2, CHRNA3, FEZF2, KCNK3, MID1IP1, CTF1, DLX5, C1orf94, PRKG1, FEZ1, LRCH2, BHMT2, PCDH19, DIP2C, REPS2, NIBAN3, DIRAS1, ELAVL3, NEFH, PRTN3, ARPIN-AP3S2, EML2, LINGO3, KLF11, SYN2, DTX1, COL4A4, CHAD, CPNE9, OR2L13, SOX7, HOXC9, PAX9, TPTE, ALOX12, STARD8, NPPB, CCDC81, GPC3, NRIP3, MAEA, SPHKAP, IL2RA, ATP6V1C2, PCDHGA9, GPR4, FGF13, CHRNA4, DPYSL4, KCNJ12, SLC15A1, KCTD11, ADM2, C1QTNF8, WNT9B, ZNF483, FOXE3, VWA5B1, HBM, PTPRS, MEF2B, IRX5, ACTN2, TRIL, SLC22A31, HOXD10, FSCN2, NALCN, TM6SF2, APOB, MXRA5, GDF7, SORCS3, SYT14, FREM2, LBX1, PNMA2, CHST7, CBLN1, SORCS2, SMIM43, UNC79, TMEM164, RASEF, TMEM132D, ZNF513, ZCCHC18, GSC2, HOXA5, GLTPD2, HPCA, MORC4, NETO1, SLITRK4, CPT1C, SGCE, HMX3, TMPRSS12, PHKG1, CEP15, ERBB4, ESM1, ZFHX4, NXPH2, PNCK, KNDC1, CIMAP1D, PPFIA2, XKR6, TEKT3, DACT2, JAKMIP1, FAM20C, ADAM32, LRRC24, FAM43B, USH1C, CABP7, TNFSF11, FOXF1, SUV39H1, EN1, NAP1L2, EVX1, SLC44A2, PLEKHG4B, L1CAM, CPLX2, ALOX15B, MAP3K15, TBC1D30, NT5C1A, HOXD8, TRIM61, ABCD1, GAS2L1, CDX4, JAKMIP3, SLC1A2, NPR1, MADCAM1, KDM2B, GABBR2, VENTX, MECP2, CASR, STK3, PRDM8, IQSEC2, TACR3, LMF1, TWIST2, RAB19, LILRB4, HTR4, PTF1A, PEG3, SORCS1, PENK, PTCHD1, HOXC11, PCSK2, VAMP5, FGF10, FOXD4, PLA2G7, PRRG1, SNX31, TBX20, C3orf52, SGPP2, CEND1, VASN, POU4F3, RASL12, ASAH2B, ZNF835, CACNG8, VSX2, NPY5R, EPB41L3, PAX8, ARNT2, SLC30A2, ZNF626, HPDL, C14orf180, NID1, KCTD8, STEAP1B, FAM135B, SCT, LRFN5, PKHD1L1, ZNF135, ELOVL4, SRMS, IFITM5, PFN3, PRRX2, CC2D1A, PPP1R3C, KBTBD13, NKX2-1, RUNX3, KRT17, LAMB2, CHRD, ENTPD3, SP5, NEFL, PTGS1, KCNA5, DMPK, PPP1R3F, TF, SCHIP1, MAP1LC3A, DNASE1L1, EMX2, OPHN1, SAT1, RSPO2, ACTL6B, NPTX2, PKDREJ, DUOX1, EFHD1, LMX1A, SP8, RIPPLY2, CBLN4, BAG3, AMT, PCDHB15, PCDHGA7, SHC3, COL5A1, CERS2, CPEB1, SOHLH1, THPO, TMEM204, HAP1, DRC11, SFRP1, PAX2, SHE, CASK, GABRA5, ARFGAP1, APC2, CYP26B1, GNMT, PDHA1, PTGIS, ANKRD30BL, NHERF2, MAPK8IP2, RXRG, TBX3, NRXN3, CDH3, LTA, HAS3, DAAM2, PAH, UNCX, ADAMTS19, SH3BP4, GSTM5, PRAF2, KCNT2, MEX3D, TSPAN15, GRP, ATP11C, ECRG4, NUDT10, CXCL5, ARL5C, LY6K, P2RX2, TRHDE, UBE2A, ERC2, COL24A1, CHST3, KRT19, STC2, LMTK1, ZNF565, TMEM235, CIMIP1, SLC26A11, MMP23B, LRRC14B, PCDHA1, NKX2-4, LOXL1, TAS1R3, LRAT, TTBK1, EPHA1, CRMP1, SSR4, SLC22A16, GZMM, TOP1MT, DOK7, MYOD1, CD177, FAM110C, SLC25A14, NGB, SHISA9, ADAMTS20, ME1, VSX1, ZNF99, SPOCD1, POU3F4, FOXI2, SPESP1, CCNP, HOXD3, ACTA1, TASOR, PCDHAC2, CDH6, SNAPC2, SLC4A8, SCRT1, MTNR1A, ITIH5, IHO1, ACAN, CD248, SLC6A1, MTM1, CSMD1, SDR42E1, RBM3, TAF9B, KIAA1210, HCN4, NPAS2, MOCS1, C14orf39, SPACA1, COBL, ST8SIA3, NR3C2, PKDCC, HOXA6, PTH2R, ZNF90, CALD1, FAT1, WNT6, SRPX, C10orf95, LGR6, MKRN3, GPR83, SOX15, ZIM2, GCOM1, TBL1Y, POMC, TTC22, CNKSR2, PRTFDC1, DES, GNGT2, CNN1, RRAD, HS3ST6, BIN2, SHROOM4, LHX3, CADM3, TSPYL5, CELF5, SLC7A10, IRX1, IRX2, HOXC10, SYT10, BEST2, IGSF21, ZNF385B, ZNF300, DMGDH, MAL2, MAGI1, DNAJB5, CCDC85C, ARID5B, LAMC2, UNC13A, SHC2, ANKRD34C, SOST, MFSD6L, ASPG, ZCCHC14, AGBL4, ADAMTSL4, SSTR5, SLC45A1, RNF223, SHCBP1L, TFAP2C, DKC1, CACNA1E, FOXA2, KLK6, ZNF19, DSG2, HSPA12B, COL6A2, ZAR1, ANGPTL2, MAL, STK25, LRRC15, SYT3, CLDN3, RORA, ZFP37, GRTP1, ESRRG, EPHA10, SRC, RGL3, PRR23B, CPLX3, PABPC4L, NPY2R, HSPA2, CACNA1B, P4HA2, PCP4L1, SYNPO, PGM3, MEGF10, NKX3-2, KLRG2, ALDH1A3, GFPT2, FSTL1, CDC42BPB, ANKRD18A, ADAMTS15, BSX, FZD10, PLEKHH2, ARSJ, PLD5, GRIN2A, MSX2, CLDN23, DKKL1, EFNA2, CNTN2, TUBB2B, CCNA1, CNN3, KIRREL3, FMR1, SIX2, FGF3, RANBP17, KCP, NUAK1, PABPC3, BNC1, HOXD9, SPAG6, KCNK1, SCGB3A1, RBMXL2, SP9, OLFM2, SHC4, LDHAL6A, ULK2, GLUD2, HPRT1, TCEAL2, SYCP2, TJP1, FGR, HOXB7, TRPM3, RPL39L, GRIN2C, PTPRR, ZIC2, CHRM2, CDH11, MYEF2, SAP25, SLC32A1, DLGAP2, SLC25A25, TBX5, MSLN, PLK5, EFNB2, DGKA, SOX3, DEPDC7, MT1H, ESRP2, LHFPL4, TRPM2, GP1BA, SLC6A4, MAGOH, ARHGEF9, JPH3, CELSR3, LYPLA1, ECE1, ALPL, LHFPL3, SYT12, MFSD2A, VSTM2A, BGN, CLEC2L, SLC9A6, WNK3, CDH20, FBXL16, FAM50A, SLC16A11, ARSD, FOXA1, SLFN13, CWH43, GHSR, RHPN2, ABCA3, UBXN10, SEPTIN10, ABCB6, FOXA3, GULP1, PTPRN2, BMP8B, CRLF1, CLDN6, SARM1, CHDH, OTOF, SPMIP5, TLX3, PTPRT, TMEM61, SH3GL2, ADRA1D, C12orf42, OVOL2, TTC23L, GREB1L, GABRA2, PIM2, PABIR2, KLHL17, PCDH17, EYA1, EPHB3, POLE2, CALCR, FBXO17, CPXM2, ESX1, MPDZ, ZNF185, TAFA4, UBASH3A, KCNQ2, ZNF214, PLLP, ZNF75A, RPS6KA3, PDZD4, PCDHGC4, CES2, ZNF630, NKX2-8, OSBPL10, TMEM132E, SGSM1, WNT5A, MIPOL1, PRDM12, C15orf62, SLC6A11, CHGA, ADCYAP1R1, SECTM1, PCSK1N, ADCY8, RASIP1, PTCH1, TAF8, ZNF667, LYPD1, PCDHA7, RGS7, PTGDR, SOX8, DYDC2, RASSF10, ARHGAP39, COL18A1, CERS3, IL17REL, GPR78, PCDHGA10, RIMS2, ANO9, CRHR1, TEAD1, ARTN, DLEU7, GTSF1, ZNF486, ARL9, ESR1, GTF2A1L, HOXA11, MSC, WTIP, ARX, PRRX1, DSCAML1, ECE2, MYO3A, ADAMTSL5, CTTNBP2, DNASE1L2, PSCA, PCDHGA4, IFFO1, KCNS2, MAGEB2, CACNA2D3, FAAH, HTRA1, FAM162B, HSPB8, ZSCAN1, CYP2E1, DRD4, IKBKG, B3GNT7, COL4A1, CCDC39, TSPEAR, PTPRZ1, PHKA2, TMEM181, SMC1B, ABLIM2, FBLL1, MMP14, LYPD3, SLC7A14, MARVELD3, CACNA1A, SOX9, FZD9, UTF1, L1TD1, MSI1, CPAMD8, SYBU, AMOT, MARVELD2, IL20RA, GSX2, FSTL4, PMM1, LRTM2, NR0B1, ROBO3, HTRA3, FUNDC2, KLHL29, TFAP2E, TERT, SLC12A5, CDK5R2, TAGLN3, SLC13A5, CFAP95, WNT2B, TPPP3, TNFRSF6B, ECT2L, ZPBP2, SCUBE1, GSTO2, FBLN1, STEAP4, MT1A, MYO16, CELSR1, PCDH7, HOXD1, KRT72, CELF4, IRX4, GIPC2, HTR1E, LRRC26, ZNF732, ALDH3B1, TNS3, AHCY, UGGT2, CNTNAP5, TIGD7, MCOLN3, SULT4A1, MLPH, ANKRD30B, FOXE1, MAGEL2, WNT10A, GRIN2B, DIO3, CAMTA1, CLDN15, DCAF12L2, KCNC3, RUNX1T1, FNDC1, ZNF528, DPH1, ZNF98, SNTG2, ZFP2, RIPK4, CAMKV, SOX21, FASTK, EN2, DUSP8, RPRM, FLNC, NKX2-2, ZNF718, STMN1, CHST13, CIMIP5, TMTC1, SMOC2, AMN, FRG1, FGD1, DMRTA2, MAFA, B3GAT1, WFS1, FBN3, GNA14, PIWIL1, PHF21B, SLC35F1, TCF20, POU4F2, CDKL4, SOX1, CDH2, GRIK4, KCNC2, MGA, FRZB, AIRE, TMEM187, ADAM8, ASTN1, SLC37A3, ZIC3, LDOC1, C1QL2, KCNG1, KCNA4, EGLN3, TRPC4, MTNR1B, HOXB8, SERP2, RIC3, ADAMTSL3, BCL9L, RELN, LSR, AKR7A3, RARRES2, OXTR, CCND3, ERVMER34-1, RP2, CYP4X1, RAB33A, NRN1, MEI1, CPNE7, PLBD1, TBX15, WFDC2, COL1A2, HMX1, CXCL1, NAGS, CLVS2, GPR68, FAM169A, KCNK13, ARHGEF25, SNAP91, CYP7B1, ANKRD33, H3C8, PKIA, PRAM1, SLC6A20, PDZRN3, GPR173, ZNF879, CACNG3, CCDC8, CRHBP, ZNF415, DOCK11, EPHA8, ARHGEF10, MACF1, EMILIN1, SLC26A4, CYP26C1, ZNF597, CITED1, SKOR1, ANKRD53, FAM163A, EVC, ZNF280D, SEL1L3, SLC7A5, CCDC166, CFAP251, PDK4, ABCB4, CRYAA, PALM3, CNKSR1, NTN3, ZNF41, PGK1, SPATA18, CRIP1, NPHS2, NKX2-3, EYA2, AQP1, DBX2, ST6GAL2, THAP10, PTCHD3, DGAT2, SLC6A3, ARL4C, MRGPRF, TMSB15A, ZNF695, ZFP14, OLFM1, GAB4, TRPV4, RIN2, HLF, EPHA5, SHH, CRTAC1, GDF15, DRD1, TNFSF12-TNFSF13, EPHX3, SLIT3, SNURF, KIAA0040, RGN, RARRES1, MOSPD1, PNPLA2, DLX4, SEC31B, ZNF883, EIF4E3, BCR, KRT7, FRMPD4, SLC6A7, SULT1A2, IRX6, NMNAT2, ZNF717, IGFBPL1, OTP, TCP11, CYB561D2, NKX6-1, SLC25A48, TTC12, SLC7A3, SLC24A4, B4GALNT4, CERS1, PM20D1, NAA10, PRR18, SNRPN, HOXC13, LAMA2, MSL3B, DKK1, GRM2, ALX3, EPCAM, PCDHGA1, IQSEC1, HOXA4, CABYR, FOXD4L1, SNCB, BDKRB2, FLNA, ATP8A2, JPH2, TMEM200C, ZNF418, FSTL3, CHP2, OBSCN, BOK, ZFR2, PPP2R2C, KCNV1, ID4, GRM3, PRLR, BEX2, RSPO1, NR2E1, PAOX, CSPG4, PRDM5, LAD1, HCN1, SLC17A7, AFAP1, LUZP2, CIDEB, DENND2A, KLHL1, SEMA6D, ONECUT2, IRF8, DRGX, GLRA1, GABRQ, IRS1, UCN, FOXL1, DCAF12L1, PALM, COL9A3, ASXL3, QRFPR, RAB39B, BOLL, FERD3L, ALG13, ATG4A, GBX2, APCDD1L, RGS20, NXPH1, ZYG11A, DPEP3, TMEM132C, SH3KBP1, NTSR2, TSHR, GDI1, LIMS2, DNAH11, GRM1, ADCY5, TRPV3, NSUN7, KCNF1, KLF8, CST6, PCDHGA3, SUSD3, HMSD, DUSP9, CACNA2D1, ENTPD2, GPR25, CNPY2, IGLON5, CGNL1, NR2F2, TREX2, C10orf53, EYA4, TBC1D14, RARA, TBX4, RUFY1, TAC1, XKR8, SALL3, RBPJL, MAD2L2, POU2F3, PEX5L, XK, GPR158, NKX6-2, PGF, CLEC9A, GPRASP3, RBM46, DSCAM, CHRNB2, ZNF606, TAGLN, SIAH3, CRB3, PGS1, FGF20, SYNDIG1, HTRA4, SH3BP2, SIX6, LRIG1, DBX1, ENTREP3, PHOX2A, CD8B, PDE4A, FN3K, NOTO, ZFP57, CLDN7, TMEM215, WDR38, LMOD1, ARL10, GALR2, TRIM46, MOB2, DDX25, C1QL1, TFPI2, FAM110A, PLXDC1, ADRA2B, KCNH2, XKR4, FUT7, ARRDC2, NHSL2, AQP5, UPK3A, IRS4, C8orf48, NPNT, GLRA3, DEF8, ADRB3, FIGLA, SMTNL2, WNK2, MCC, SLC47A1, PLEK2, PAX6, SLC22A3, ANO5, EFCAB10, LRRC38, BTBD17, DMRT3, CD99L2, SNAI2, LINGO2, MYO1C, CAMK1, TNNI2, TNNI3, HOXC4, SOX17, KLHDC9, SMS, NEIL1, GRM4, AGT, WFIKKN1, TMEM200B, KLHL34, MOS, TCEAL6, FAM149A, SATB2, TMEM171, CADPS, RTBDN, PANX2, DPP6, ADCYAP1, ACOT12, ZIC5, GATA5, PLEKHD1, SLC6A15, TTC9B, TMEM229A, FRMD5, IL17RB, FGF22, WWC1, CILP2, HSPB2, EPB41L1, CACNA2D2, C2CD4C, TUSC3, KCNK9, HS3ST4, PRSS21, ACTC1, ARHGEF3, IZUMO2, THSD7A, TTYH1, PIGZ, DNAH10, DYNLT3, CCDC68, GJD2, SLC35B3, NDUFA1, PITX3, FOXQ1, TCL1A, NKX2-6, SLC18A2, NALF2, CPZ, ENOSF1, UNC80, NGF, GRM6, FAM181B, THSD7B, FAM114A1, MAGI2, SLC38A11, GALNTL6, GRIN1, HMGCLL1, GALR1, SLC5A7, KDR, PLIN5, ZDBF2, HAND1, OPRK1, NTRK1, ARMCX5-GPRASP2, ERBB2, RAB43, HOATZ, MRGPRG, EOMES, IRAK1, DPYSL3, CAMK2D, SHROOM2, ALDH1A2, FAM78B, WNT2, TMEM88, CX3CL1, LIPG, CRYGD, GPR139, GAL, RHBDD1, MUC2, ANKRD34B, STAG3, DYDC1, EFEMP2, TUSC1, PEAR1, PGLYRP1, PHKA1, DIAPH2, CLCN4, COL12A1, KRTAP10-6, SHISA2, TNFSF12, OXT, SRPRB, COL1A1, CAPG, TJP3, IRF4, AMZ1, NR5A2, SLC9A7, GRM7, NSDHL, KCNC1, RSPO4, PON3, CNPY1, CHMP4C, ITGA8, HCN2, FAM24B, ZMAT4, NTRK2, IGSF1, AKR1B15, ASCL2, SLITRK2, VWC2, SNX7, ERN2, BCAN, DSC2, TCEA3, ZNF154, WASF3, SERTAD4, CHRDL1, ETV7, PCDHB2, IGSF9B, GLT1D1, AIFM1, GSPT2, HOXD12, PAX7, WDR44, ST6GALNAC5, NOC2L, ENTREP2, TMOD2, HMX2, NPFFR1, NLGN3, KIAA1755, CDC50B, PYY, NXNL2, LRATD1, IDH3G, PYDC1, ARHGEF4, PRKCH, TMEM130, HES2, CADM1, PCDHA6, TMC7, ZNF454, PRKCZ, FGFR2, SRD5A2, PRMT8, NFIX, TMEM82, MPDU1, ZNF578, KCNK10, ZNF729, FAM3B, HSPB6, TTC39A, DPEP1, EVX2, HAND2, MAOA, MMP25, C1orf87, BEGAIN, TMEM26, ENO2, PDE1C, COL4A2, NUP62CL, MYH14, CKMT2, LRIG3, HOXA9, DOK5, ADCY1, RAET1L, ALDH1L1, ABCC8, NES, KCNJ8, TLX2, RAX, PXDN, RAMP3, SLC25A23, TBXA2R, CETN2, KIF12, CHST9, DHX40, CD164L2, PRSS27, HLA-DPA1, ALS2CL, ALK, RNF113A, SACK1F, MUC6, ELN, ALPK3, IGFBP3, ARHGAP22, NOVA2, VGLL2, FOXG1, KCND3, LHX8, STAB1, KRTCAP3, TYMP, SUSD5, KCNA7, CDH7, TMEM150B, ADRA1A, HTATSF1, GRIK1, ELANE, ELF4, ARSI, PLCXD3, GABRD, BEX4, SOX11, SMAD9, SALL1, SLC26A5, KRT80, TMPRSS2, ZPBP, EMILIN3, ANKRD45, GPM6B, SLC5A8, RASL11B, NPBWR1, RNF180, S1PR3, EPPK1, OPLAH, ASB16, SCML2, ZNF354C, MARCHF11, SHISA6, OXGR1, TUB, RYR2, SCNN1G, ZNF232, RFX6, TMEM47, C11orf87, LRRC71, MAP7D2, DOC2B, GLB1L3, LOXL2, GPC4, C12orf56, CGB2, YIPF6, LRRC49, CYP24A1, VAX2, NRK, PRR23A, JAM3, KCNT1, FIBIN, IGFALS, IL1RAPL2, ACSL4, PROKR2, SALL4, PTK6, CMTM2, PSKH2, H2AC25, LGMN, PTGR1, OLIG2, GCGR, ZNF502, PRLHR, PCDHAC1, KRT83, HHIPL1, FSIP2, COMP, CCDC50, NDRG4, ZNF449, RTEL1, FAM3A, TRIM67, PCDHGB2, STX1B, HES3, PSAT1, CYB5R2, ADAMTS18, GRIA2, LGALS1, HMGB3, GDNF, AZU1, FAT4, PGRMC1, HSBP1L1, SYT9, TACC2, FOXO3, GSX1, GLDC, SLC10A3, CTNND2, RHOB, SIM2, PHYHD1, VWA2, GAD2, PTPRN, IGSF3, LEPR, FGF5, PER3, DLGAP1, PARD3B, GRM8, MRGPRE, SLC26A8, GABRB3, SMG5, ERCC6L, LGI2, EPS8L2, FREY1, MOXD1, CDH1, NPY, RASGRF1, CBS, S1PR5, STAC, EPB41L4A, ZNF544, DCC, ZBTB8B, MYF5, FOXR1, POU2AF1, CARD10, SYT13, REC8, NKX1-2, UCHL1, ADAM12, MLNR, GPRC5B, IZUMO1, RPGR, KCNA3, SLC19A3, DGKK, PHYHIPL, CARTPT, CHODL, UCK1, TMEM151A, CNIH3, SPON2, MYF6, NALF1, SOX18, TIAM1, SLC6A8, EMD, LY6H, ANKRD63, GRHL2, BMP7, SGCB, ELMO3, IRF6, MLXIPL, PLAAT1, ISM2, SCTR, CALML4, HOXB13, NSUN4, GAPDHS, MTMR7, NPAS4, HOXC12, SLC6A17, DAB1, DPYS, SIX1, GPR6, TCF21, MAPK8IP1, GUCY2D, SLC25A21, RIBC2, MESP2, GALNT9, SOX14, SEMA3B, ZNF205, MOGAT1, MAGEB6, EPHX2, PCDHGA5, CA12, USP11, SGK1, PDLIM4, EEF1A2, GRIN3A, ISL1
